Paper: PMC5930448
Gene lists read by software from the paper's tables and supplementary files (Rummagene). Names were converted to human gene symbols, whatever the organism studied; row order is not kept.

Column: CG-19-258.nxml--Unnamed_5
Caption: **4**  List of miRNAs with therapeutic implications associated with lung cancer based on expression level, chromosome location, function, cancer mechanism and the corresponding target gene for therapyKLF4SNX1SAMD9, FOXO3P53HOXA5PTENPTEN, TIMP3BimSRCIN1MIEN1TGFβR2, OCT4SOX9IGF-1R, TGFBR1 and EGFRBMP7NRP1BCL6ZEB2ATF2PARP, Caspase 3, Bcl-2IGF1RCCND1METAEG-1E2F3 and AXLMAP2K1ZEB1
Genes (19): ATF2, BCL6, BMP7, CCND1, HOXA5, IGF1R, KLF4, MAP2K1, MET, MIEN1, MTDH, NRP1, PTEN, SNX1, SOX9, SRCIN1, TP53, ZEB1, ZEB2
